Paper: PMC12436140
Gene lists read by software from the paper's tables and supplementary files (Rummagene). Names were converted to human gene symbols, whatever the organism studied; row order is not kept.

Column: DataSheet2.csv--VNN1
Genes (794): ABCA2, ABCC8, ABI1, ABRAXAS1, ABTB1, ACAD10, ACE, ACOX1, ACTL6A, ACTR3B, ADAM17, ADAP2, ADGRG6, AFAP1, AFG2B, AGAP3, AHNAK, AKR7A2, ALDH1A3, ALG8, AMOTL2, ANAPC4, ANKFY1, ANKRD36C, ANKRD39, ANKRD50, ANO6, AP1M1, AP3S2, APH1A, APLF, APOL2, APOM, ARAP2, ARF6, ARFGAP1, ARFGEF1, ARHGAP18, ARHGAP21, ARHGAP26, ARHGAP29, ARHGAP42, ARL16, ARL2, ARL2BP, ARL3, ARL4C, ARL5B, ARPC4, ARSB, ASAP2, ASCC1, ASMTL, ASPHD1, ATF2, ATF7, ATG10, ATOX1, ATP11A, ATP11C, ATP2B4, ATRAID, ATRN, ATXN1L, B4GALT5, BACE1, BBLN, BBS4, BCAM, BCAP29, BCAS3, BCAT2, BCL2, BCL6, BCL7A, BCR, BEND7, BIRC3, BMP2, BNIP2, BNIP3, BORA, BRD8, BRF2, BSCL2, BUD23, C12orf75, C14orf93, C1RL, C1orf216, C21orf91, C22orf39, C6orf136, C8orf76, CA2, CAB39, CACNA1H, CADPS2, CALR, CALU, CAMSAP2, CARD11, CARMIL1, CARMIL3, CASP3, CASP7, CASP8, CCDC57, CCDC68, CCL2, CCNA2, CCNG1, CCNJ, CCNL1, CCS, CD274, CD2AP, CD320, CD47, CD58, CD82, CD9, CDK10, CDK5, CDK5RAP2, CDKN2B, CDYL, CEBPB, CEBPD, CEMIP2, CEP135, CEP63, CFAP96, CHADL, CHD1L, CHEK2, CHID1, CHST15, CHSY1, CILK1, CKAP5, CKLF, CLDN9, CLEC11A, CLMN, CLSTN3, CMC4, CMTM8, CMTR1, CNN3, CNOT1, COMMD2, COMMD9, COPS4, COQ8B, CORT, CPA3, CPEB1, CPT2, CRIM1, CRYBB2, CRYGS, CSMD2, CTH, CTNNBIP1, CTNND1, CTSS, CUL2, CUL9, CXCL1, CXCL16, CXCL2, CXCL8, CZIB, DAZAP2, DDB2, DDIT3, DDX52, DDX60, DENND1B, DENND6B, DESI2, DGCR6, DGCR6L, DGKH, DHRS13, DHX33, DIPK1B, DIS3L, DMD, DNAAF4, DNAH1, DNAH17, DNAJA2, DNAJB4, DNAJC22, DNALI1, DNLZ, DOCK5, DOLPP1, DPP7, DPY19L1, DPY30, DPYD, DRC3, DUSP1, DUSP10, DUSP4, DUSP6, DUSP7, DUSP8, DZIP1L, ECT2, EDN1, EDRF1, EEPD1, EGLN1, EGR3, EHD4, EIF2AK2, EIF4A2, EIF4EBP2, ELF4, ELMO2, ELOVL7, EMC9, EME2, ENOSF1, ENY2, EPS8, EPSTI1, ERLIN2, ERO1A, ERP29, ESYT2, ETFB, EXOC6, EXOC6B, F2RL1, F3, FADS2, FAH, FAM107B, FAM156A, FAM171A1, FAM186A, FAM193B, FAM204A, FAM241B, FAM53B, FANCG, FANCI, FAS, FBXO17, FBXO28, FBXO31, FBXO34, FBXW4, FDFT1, FDX1, FECH, FEM1C, FGB, FGF13, FLRT3, FMNL2, FOXRED1, FRMD4B, FRMD6, FTCD, FUT2, GABARAPL1, GABPA, GALNT4, GART, GATD1, GATM, GBA1, GBP4, GDPD3, GINS3, GJA1, GK, GLB1L2, GMFB, GNAI3, GOLGA6L4, GPATCH2, GPN3, GPR157, GPRC5B, GPX4, GPX7, GRHL2, GSKIP, GSTO2, GUCA1B, GUSB, HAX1, HCFC1R1, HDAC3, HDAC5, HDAC6, HERC4, HERC6, HEXIM2, HHEX, HK2, HMGCL, HMGCR, HNF4G, HPS1, HPS3, HSF4, ICAM2, IER3, IFI35, IFI44, IFI44L, IFIT2, IFNGR1, IFNGR2, IFT46, IGSF3, IKZF5, IL15, IL17RE, IL1RAP, IL33, IL6, ILDR1, INPP5E, INPP5J, INSIG2, INSYN1, INTS13, INVS, IRAK2, IRF9, IRS1, ISYNA1, ITGA6, ITGAE, ITGAM, ITGB8, JAG1, KANK3, KBTBD12, KCTD2, KCTD21, KCTD5, KDM8, KIAA1328, KIF20B, KIF2A, KIF5C, KIRREL2, KIZ, KLF3, KLF4, KLF5, KLF6, KLHDC8B, KLHL22, KLHL23, KLHL35, KNTC1, KRABD1, LACTB2, LARS2, LBH, LDAF1, LGALS3BP, LGR4, LIG1, LIMA1, LMO7, LNX2, LPCAT2, LPCAT4, LRIG2, LRRC58, LRRCC1, LRRFIP2, LRRK2, LRRN1, LURAP1L, LXN, LYG1, LYN, LYPD3, MAL2, MAN2A2, MAP3K1, MAP7D3, MAPDA, MAPK8, MAPKAPK5, MARCHF5, MARCKSL1, MAST3, MB21D2, MBOAT1, ME3, METAP1, METTL8, MFHAS1, MGST1, MLLT1, MLLT3, MNT, MOB3B, MPP3, MPZL3, MRPS25, MSMO1, MSN, MT-CO1, MTA3, MTAP, MTFR1, MTO1, MUTYH, MYBL1, MYL5, MYO5B, MYZAP, NAMPT, NAPA, NARS2, NAT1, NCEH1, NCK1, NDUFAF1, NDUFS7, NEDD4, NEK3, NEK8, NEMP2, NET1, NEURL4, NFS1, NHERF2, NHSL1, NMI, NOCT, NOD1, NOTCH2, NPM2, NR1D1, NR2C1, NR4A2, NRARP, NRAS, NRBF2, NTN5, NXT2, OCLN, OGFOD1, OGFOD3, ORC3, PARD6B, PARP12, PARP6, PC, PCCB, PDCD6IP, PDCL, PDE2A, PDE7A, PDK2, PDS5A, PEX13, PEX6, PFKFB3, PGM2, PHF20, PHKA1, PHKB, PHPT1, PID1, PIK3CA, PIK3R2, PIM1, PIN1, PKDCC, PLCD4, PLCG1, PLD3, PLEKHA8, PLEKHG4, PLEKHM2, PLK4, PLS3, PLSCR1, PMM1, PMVK, PNKD, PNN, PNPT1, POGLUT1, POLD3, POLR2L, POMGNT2, POMZP3, POU6F1, PPFIBP1, PPOX, PPP1R15B, PRIM1, PRIM2, PRKCH, PRPSAP1, PRR29, PRRC2C, PRXL2A, PSEN1, PSTPIP2, PTCD3, PTP4A1, PTPN14, PTPN9, PTPRK, PXYLP1, RAB11FIP1, RAB24, RAB8B, RAB9A, RAC1, RAD51D, RAD54B, RAF1, RAG1, RALB, RAP2B, RASSF3, RBBP8, RBBP9, RCAN1, RCC2, RFFL, RFWD3, RHOBTB1, RHOU, RHPN1, RHPN2, RIC8B, RIN1, RIPK2, RIPK4, RNASEH2B, RNASEH2C, RND3, RNF144B, RNF216, RNF44, ROGDI, RPRML, RPS24, RPS28, RRM1, RSU1, RUFY1, RXRB, SALL1, SAMD9, SANBR, SARM1, SATB1, SATB2, SAV1, SAXO4, SCAMP5, SDAD1, SDR39U1, SENP2, SEPTIN10, SERGEF, SERINC5, SERP1, SERPINB9, SET, SFXN5, SGK1, SHF, SHLD1, SHMT1, SIK2, SLAIN2, SLC11A2, SLC19A2, SLC25A15, SLC25A30, SLC27A3, SLC2A10, SLC31A2, SLC35A3, SLC36A1, SLC38A1, SLC44A3, SLC46A1, SLC49A4, SLC4A4, SLC60A2, SLC7A1, SLMAP, SMAD2, SMN1, SMURF1, SMURF2, SMYD3, SNAP23, SNN, SNX10, SNX11, SNX18, SOCS3, SPAG5, SPATA2, SPCS3, SPG11, SPPL2A, SPPL3, SPTSSA, SQLE, SRFBP1, SS18, ST6GAL1, STING1, STK17B, STK24, STK32C, STK38L, STMN1, STOM, STRADA, STX16, STX7, STYX, SUCLG2, SUGP1, SURF4, SVIL, SWI5, SYNCRIP, SYPL1, TAB2, TANC1, TAPBPL, TBCCD1, TBKBP1, TCIM, TCP10L, TEAD2, TECPR1, TEX9, TGFBR2, TGIF1, THEM4, THG1L, THNSL2, THRAP3, THSD4, TIFA, TIGD3, TIMM23B, TJP1, TK2, TLE2, TLE5, TM4SF1, TMBIM6, TMED6, TMEM106B, TMEM127, TMEM132C, TMEM163, TMEM192, TMEM200B, TMEM205, TMEM243, TMEM39B, TMEM86B, TMEM87B, TMOD3, TMTC2, TNPO1, TNS2, TOM1L1, TPBG, TPSAB1, TPSB2, TRAF3, TRAFD1, TRAK2, TRAPPC2L, TRIB2, TRIM25, TRIM32, TRNP1, TSLIG3B, TSPAN14, TSPAN33, TTF1, TTLL1, TVP23C, TWSG1, TXN, TXNIP, TXNL4B, U2AF1L4, UBE2J1, UBE2Z, UEVLD, UGCG, ULK4, UNC119, UNC5CL, USP45, USP46, USP6NL, UST, UXS1, VAMP7, VANGL2, VCAM1, VPS11, VPS36, VSIG10, VTA1, WDR31, WDR41, WEE1, XRCC4, XRN1, XRN2, YAF2, YBX1, YBX3, YES1, ZBED4, ZBTB44, ZDHHC7, ZDHHC9, ZFP36, ZFP36L1, ZFP90, ZFYVE26, ZFYVE27, ZFYVE9, ZGLP1, ZHX1-C8orf76, ZMYM3, ZNF133, ZNF134, ZNF146, ZNF18, ZNF182, ZNF197, ZNF200, ZNF217, ZNF266, ZNF268, ZNF30, ZNF302, ZNF32, ZNF324, ZNF326, ZNF337, ZNF354B, ZNF415, ZNF416, ZNF418, ZNF442, ZNF446, ZNF449, ZNF473, ZNF526, ZNF544, ZNF554, ZNF555, ZNF609, ZNF670, ZNF711, ZNF75A, ZNF79, ZNF791, ZNF792, ZNF83, ZNF862, ZRANB3, ZSCAN18, ZSCAN21, ZWINT

Column: DataSheet3.csv--WGCNA-yellow
Genes (764): ABCA2, ABCC8, ABI1, ABRAXAS1, ABTB1, ACAD10, ACE, ACOX1, ACTL6A, ACTR3B, ADAM17, ADAP2, AFAP1, AFG2B, AGAP3, AHNAK, AKR7A2, ALG8, AMOTL2, ANAPC4, ANKFY1, ANKRD36C, ANKRD39, ANKRD50, ANO6, AP1M1, AP3S2, APH1A, APLF, APOL2, APOM, ARAP2, ARF6, ARFGAP1, ARFGEF1, ARHGAP18, ARHGAP21, ARHGAP26, ARHGAP29, ARHGAP42, ARL16, ARL2, ARL2BP, ARL3, ARL4C, ARL5B, ARPC4, ARSB, ASAP2, ASCC1, ASMTL, ASPHD1, ATF2, ATF7, ATG10, ATOX1, ATP11A, ATP11C, ATP2B4, ATRAID, ATRN, ATXN1L, B4GALT5, BACE1, BBLN, BBS4, BCAM, BCAP29, BCAS3, BCAT2, BCL2, BCL6, BCL7A, BCR, BEND7, BNIP2, BNIP3, BORA, BRD8, BRF2, BSCL2, BUD23, C12orf75, C14orf93, C1RL, C1orf216, C21orf91, C22orf39, C6orf136, C8orf76, CA2, CAB39, CACNA1H, CADPS2, CALR, CALU, CAMSAP2, CARD11, CARMIL1, CARMIL3, CASP3, CASP7, CASP8, CCDC57, CCDC68, CCNA2, CCNG1, CCNJ, CCNL1, CCS, CD274, CD2AP, CD320, CD47, CD58, CD82, CD9, CDK10, CDK5, CDK5RAP2, CDKN2B, CDYL, CEBPB, CEBPD, CEMIP2, CEP135, CEP63, CFAP96, CHADL, CHD1L, CHEK2, CHID1, CHST15, CHSY1, CILK1, CKAP5, CKLF, CLDN9, CLEC11A, CLMN, CLSTN3, CMC4, CMTM8, CMTR1, CNN3, CNOT1, COMMD2, COMMD9, COPS4, COQ8B, CORT, CPA3, CPEB1, CPT2, CRIM1, CRYBB2, CRYGS, CSMD2, CTH, CTNNBIP1, CTNND1, CTSS, CUL2, CUL9, CXCL16, CZIB, DAZAP2, DDB2, DDIT3, DDX52, DDX60, DENND1B, DENND6B, DESI2, DGCR6, DGCR6L, DGKH, DHRS13, DHX33, DIPK1B, DIS3L, DMD, DNAAF4, DNAH1, DNAH17, DNAJA2, DNAJB4, DNAJC22, DNALI1, DNLZ, DOCK5, DOLPP1, DPP7, DPY19L1, DPY30, DPYD, DRC3, DUSP1, DUSP10, DUSP4, DUSP6, DUSP7, DUSP8, DZIP1L, ECT2, EDRF1, EEPD1, EGLN1, EGR3, EHD4, EIF2AK2, EIF4A2, EIF4EBP2, ELF4, ELMO2, ELOVL7, EMC9, EME2, ENOSF1, ENY2, EPS8, EPSTI1, ERLIN2, ERO1A, ERP29, ESYT2, ETFB, EXOC6, EXOC6B, F2RL1, F3, FADS2, FAH, FAM107B, FAM156A, FAM171A1, FAM186A, FAM193B, FAM204A, FAM241B, FAM53B, FANCG, FANCI, FAS, FBXO17, FBXO28, FBXO31, FBXO34, FBXW4, FDFT1, FDX1, FECH, FEM1C, FGB, FLRT3, FMNL2, FOXRED1, FRMD4B, FTCD, GABARAPL1, GABPA, GALNT4, GART, GATD1, GATM, GBA1, GBP4, GDPD3, GINS3, GJA1, GK, GLB1L2, GMFB, GNAI3, GOLGA6L4, GPATCH2, GPN3, GPR157, GPX4, GPX7, GRHL2, GSKIP, GSTO2, GUCA1B, GUSB, HAX1, HCFC1R1, HDAC3, HDAC5, HDAC6, HERC4, HERC6, HEXIM2, HHEX, HMGCL, HMGCR, HNF4G, HPS1, HPS3, HSF4, ICAM2, IFI35, IFI44, IFI44L, IFIT2, IFNGR1, IFNGR2, IFT46, IKZF5, IL15, IL17RE, IL1RAP, IL33, ILDR1, INPP5E, INPP5J, INSIG2, INSYN1, INTS13, INVS, IRAK2, IRF9, IRS1, ISYNA1, ITGA6, ITGAE, ITGAM, ITGB8, JAG1, KANK3, KBTBD12, KCTD2, KCTD21, KCTD5, KDM8, KIAA1328, KIF20B, KIF2A, KIF5C, KIRREL2, KIZ, KLF3, KLF4, KLF6, KLHDC8B, KLHL22, KLHL23, KLHL35, KNTC1, KRABD1, LACTB2, LARS2, LBH, LDAF1, LGALS3BP, LGR4, LIG1, LIMA1, LMO7, LNX2, LPCAT2, LPCAT4, LRIG2, LRRC58, LRRCC1, LRRFIP2, LRRN1, LURAP1L, LXN, LYG1, LYPD3, MAL2, MAN2A2, MAP3K1, MAP7D3, MAPDA, MAPK8, MAPKAPK5, MARCHF5, MARCKSL1, MAST3, MB21D2, MBOAT1, ME3, METAP1, METTL8, MFHAS1, MLLT1, MLLT3, MNT, MPP3, MPZL3, MRPS25, MSMO1, MSN, MT-CO1, MTA3, MTAP, MTFR1, MTO1, MUTYH, MYBL1, MYL5, MYO5B, NAPA, NARS2, NAT1, NCEH1, NCK1, NDUFAF1, NDUFS7, NEDD4, NEK3, NEK8, NEMP2, NET1, NEURL4, NFS1, NHERF2, NHSL1, NMI, NOCT, NOD1, NPM2, NR1D1, NR2C1, NR4A2, NRARP, NRBF2, NTN5, NXT2, OCLN, OGFOD1, OGFOD3, ORC3, PARD6B, PARP12, PARP6, PC, PCCB, PDCD6IP, PDCL, PDE2A, PDE7A, PDK2, PDS5A, PEX13, PEX6, PFKFB3, PGM2, PHF20, PHKA1, PHKB, PHPT1, PID1, PIK3CA, PIK3R2, PIM1, PIN1, PKDCC, PLCD4, PLCG1, PLD3, PLEKHA8, PLEKHG4, PLEKHM2, PLK4, PLS3, PLSCR1, PMM1, PMVK, PNKD, PNN, PNPT1, POGLUT1, POLD3, POLR2L, POMGNT2, POMZP3, POU6F1, PPFIBP1, PPOX, PPP1R15B, PRIM1, PRIM2, PRKCH, PRPSAP1, PRR29, PRRC2C, PRXL2A, PSEN1, PSTPIP2, PTCD3, PTP4A1, PTPN14, PTPN9, PTPRK, PXYLP1, RAB11FIP1, RAB24, RAB8B, RAB9A, RAC1, RAD51D, RAD54B, RAF1, RAG1, RALB, RAP2B, RASSF3, RBBP8, RBBP9, RCAN1, RCC2, RFFL, RFWD3, RHOBTB1, RHOU, RHPN1, RIC8B, RIN1, RIPK2, RIPK4, RNASEH2B, RNASEH2C, RNF144B, RNF216, RNF44, ROGDI, RPRML, RPS24, RPS28, RRM1, RSU1, RUFY1, RXRB, SALL1, SAMD9, SANBR, SARM1, SATB1, SATB2, SAV1, SAXO4, SCAMP5, SDAD1, SDR39U1, SENP2, SEPTIN10, SERGEF, SERINC5, SERP1, SERPINB9, SET, SFXN5, SGK1, SHF, SHLD1, SHMT1, SIK2, SLAIN2, SLC11A2, SLC19A2, SLC25A15, SLC25A30, SLC27A3, SLC2A10, SLC31A2, SLC35A3, SLC36A1, SLC44A3, SLC46A1, SLC49A4, SLC4A4, SLC60A2, SLC7A1, SLMAP, SMAD2, SMN1, SMURF1, SMURF2, SMYD3, SNAP23, SNN, SNX10, SNX11, SNX18, SOCS3, SPAG5, SPATA2, SPCS3, SPG11, SPPL2A, SPPL3, SPTSSA, SQLE, SRFBP1, SS18, ST6GAL1, STING1, STK17B, STK24, STK32C, STK38L, STMN1, STOM, STRADA, STX16, STX7, STYX, SUCLG2, SUGP1, SURF4, SVIL, SWI5, SYNCRIP, TAB2, TANC1, TAPBPL, TBCCD1, TBKBP1, TCIM, TCP10L, TEAD2, TECPR1, TEX9, TGFBR2, TGIF1, THEM4, THG1L, THNSL2, THRAP3, THSD4, TIFA, TIGD3, TIMM23B, TJP1, TK2, TLE2, TLE5, TM4SF1, TMBIM6, TMED6, TMEM106B, TMEM127, TMEM132C, TMEM163, TMEM192, TMEM200B, TMEM205, TMEM243, TMEM39B, TMEM86B, TMEM87B, TMOD3, TMTC2, TNPO1, TNS2, TOM1L1, TPBG, TPSAB1, TPSB2, TRAF3, TRAFD1, TRAK2, TRAPPC2L, TRIB2, TRIM25, TRIM32, TRNP1, TSLIG3B, TSPAN14, TSPAN33, TTF1, TTLL1, TVP23C, TWSG1, TXN, TXNIP, TXNL4B, U2AF1L4, UBE2J1, UBE2Z, UEVLD, UGCG, ULK4, UNC119, UNC5CL, USP45, USP46, USP6NL, UST, UXS1, VAMP7, VANGL2, VCAM1, VPS11, VPS36, VSIG10, VTA1, WDR31, WDR41, WEE1, XRCC4, XRN1, XRN2, YAF2, YBX1, YBX3, YES1, ZBED4, ZBTB44, ZDHHC7, ZDHHC9, ZFP36, ZFP36L1, ZFP90, ZFYVE26, ZFYVE27, ZFYVE9, ZGLP1, ZHX1-C8orf76, ZMYM3, ZNF133, ZNF134, ZNF146, ZNF18, ZNF182, ZNF197, ZNF200, ZNF217, ZNF266, ZNF268, ZNF30, ZNF302, ZNF32, ZNF324, ZNF326, ZNF337, ZNF354B, ZNF415, ZNF416, ZNF418, ZNF442, ZNF446, ZNF449, ZNF473, ZNF526, ZNF544, ZNF554, ZNF555, ZNF609, ZNF670, ZNF711, ZNF75A, ZNF79, ZNF791, ZNF792, ZNF83, ZNF862, ZRANB3, ZSCAN18, ZSCAN21, ZWINT

Column: DataSheet3.csv--diff
Genes (314): A2M, AADAC, ABCA9, ABCC3, ABLIM3, ACAT2, ACCS, ADAMTS12, ADAMTS17, ADH1C, AIF1L, AIFM2, AKR1C2, AKR1C3, AMT, ANXA10, ANXA3, APOD, ARHGAP33, ARHGEF4, ARL14, ARMCX4, ASPN, ASTN1, ATL3, B3GNT7, BACE2, BCL2A1, BDKRB2, BEGAIN, BMF, BPIFC, BZW1, C16orf54, C19orf33, C6orf141, C7, CA12, CACNA2D3, CALY, CATSPERB, CCDC80, CD24, CD44, CDC42EP1, CEACAM6, CEP126, CFAP70, CFB, CH25H, CHRDL1, CIMIP2A, CKS2, CLDN2, COL14A1, COL28A1, COL5A3, CORO1C, COX17, CP, CPA4, CPED1, CPM, CSF1R, CTSF, CTSV, CXCL12, CXCL17, CYP1B1, DAB2IP, DCDC1, DDX3Y, DIDO1, DKK3, DNAH12, DNAI1, DPY19L2, DUOXA1, EDNRA, EFCAB11, EIF1AY, ELF3, ELFN1, EML6, EPHA2, EPHA3, EPHB2, ERICH3, ESM1, ETS1, EXPH5, FAM184A, FBLN5, FBXO15, FCHSD2, GBP1, GCNT3, GIMAP7, GLB1L3, GPR176, GPX2, GPX8, GREM1, GRIN2D, GRM1, GSTA1, GSTM2, HABP2, HAMP, HEPACAM2, HK1, HKDC1, HLA-DPA1, HMGA1, HMOX1, HS6ST2, ICAM1, ID1, ID3, IFI30, IGF2, IGK, IL17RD, IL1RN, IL32, INAVA, IRF8, ITGA2, ITGB1, JPT1, KCNH6, KCNH8, KCNQ2, KDM5D, KIF12, KIRREL3, KLHDC1, KLHL3, KLHL31, KLHL41, KMO, KRT19, KRT23, KRT7, KRT8, KRT80, L3MBTL1, LAD1, LAMA3, LAMB3, LAMC2, LCN2, LEFTY1, LGALS4, LHFPL2, LIMS3, LMO3, LRG1, LYPD1, LYPD6B, LYPLA1, MALL, MAMDC4, MARK1, MET, MFAP4, MGAM, MGP, MICAL1, MICAL2, MMP1, MMP7, MOXD1, MROH7, MS4A7, MUC1, MUC13, MYH9, MYOM1, NAPG, NCF2, NCKAP5, NDC1, NDFIP2, NECAB2, NEURL3, NISCH, NLGN4Y, NQO1, NSG2, OLFML3, OPN3, OSGIN2, OTOGL, P2RX7, P2RY1, PAQR5, PCDH10, PDK4, PDLIM3, PDZK1IP1, PGM2L1, PHLDA1, PLA2G7, PLAU, PLAUR, PLEK2, PLEKHB1, PLGLB1, PMEPA1, PON1, PRF1, PRKAG2, PROM1, PRSS8, PTGIS, PTGR1, PTGS2, PTPRH, PXDN, RAB26, RASGEF1A, RASGRP3, REG1B, RGL3, RGS1, RGS16, RHOF, RNASE6, RPS4Y1, RRAS2, RSAD2, S100A11, S100A16, S100B, SCN7A, SCNN1A, SDC4, SEC31B, SERINC2, SERPINA3, SERPINE1, SERPINF1, SH2D4A, SHISA2, SLC12A2, SLC12A5, SLC24A2, SLC25A27, SLC25A34, SLC26A4, SLC2A1, SLC2A2, SLC44A4, SLC6A16, SLCO2A1, SLITRK1, SMAGP, SMOX, SNAI2, SNAP25, SOX4, SOX9, SPAG8, SPARCL1, SPRING1, SRXN1, STC1, STK17A, SVEP1, SYNPO2, SYT1, TACSTD2, TDRD6, TDRD9, TES, TFRC, TGFBI, TGM2, THBS1, TLNRD1, TLR3, TNC, TNFAIP3, TNFRSF12A, TNFSF15, TOGARAM2, TPH1, TPM1, TRIM47, TSPAN8, TTC9, TTLL6, TUB, TUBB, TUBB6, UBE3C, UBXN10, UNC5C, USP9Y, VIPR1, VSIG4, VTCN1, WNT5A, YAP1, YWHAZ, ZFR2, ZFY, ZMAT1, ZNF165, ZNF207, ZNF367, ZNF404, ZNF469

Column: DataSheet3.csv--WGCNA-yellow_diff
Genes (31): ADGRG6, ALDH1A3, BIRC3, BMP2, CCL2, CXCL1, CXCL2, CXCL8, EDN1, FGF13, FRMD6, FUT2, GPRC5B, HK2, IER3, IGSF3, IL6, KLF5, LRRK2, LYN, MGST1, MOB3B, MYZAP, NAMPT, NOTCH2, NRAS, RHPN2, RND3, SLC38A1, SYPL1, VNN1

Column: DataSheet4.csv--Lasso
Genes (6): ALDH1A3, CXCL2, HK2, IER3, IL6, LRRK2

Column: DataSheet4.csv--RF
Genes (17): ALDH1A3, CCL2, CXCL1, CXCL2, FRMD6, HK2, IER3, IL6, KLF5, LRRK2, LYN, MGST1, MOB3B, MYZAP, NAMPT, NOTCH2, SYPL1

Column: DataSheet4.csv--svm
Genes (18): ADGRG6, ALDH1A3, BIRC3, CXCL1, CXCL8, FRMD6, GPRC5B, IER3, IGSF3, KLF5, LRRK2, MGST1, MYZAP, NRAS, RHPN2, RND3, SLC38A1, VNN1
